Paper: PMC8801525
Gene lists read by software from the paper's tables and supplementary files (Rummagene). Names were converted to human gene symbols, whatever the organism studied; row order is not kept.

Column: Table_9.xlsx-Sheet1-SampleID
Caption: sequences according to the cDNA sequencing principle. The full-length sequences statistics are shown in **Supplemental Table 9**  Click here for additional data file
Genes (10): F5, F11, F2, F12, F3, F7, F10, F8, F9, ATP5PF
